Paper: PMC11558115 (part 5 of 5)
Gene lists read by software from the paper's tables and supplementary files (Rummagene). Names were converted to human gene symbols, whatever the organism studied; row order is not kept.

Column: ADVS-11-2407221-s003.xlsx-Immune_subclusters-Unnamed_6
Genes (2350): MAP2K2 GPCPD1 CLIP1 TMIGD3 PKP3 VCP TOLLIP MAGED1 MRPL32 NME4 PPP1R14B NUDT16 GALNT11 BRIX1 SLC28A1 PRDX6 PLXND1 SYNE2 SLC11A1 ACSS1 COXFA4L3 NCF2 TMEM214 RBBP7 CHST12 EGFR HMGB1 HILPDA GPX3 GAMT CBX1 RAB20 DNMT1 OTULINL NINJ1 CTNNBL1 ATF5 MRPL15 PHF20 RHNO1 RTL8B BMP7 MMP23B MDM2 RBM25 LBR ZKSCAN1 XRCC5 PEDS1 CCNC JUP TMEM14B MAGOHB GTF3C6 LSM5 CD99 APMAP GLDC PDCD6 PITX2 UFD1 PPT1 PTS ALDH7A1 AHCYL1 TMEM150A SMC4 EVI2B SCYL1 SOD1 FGR WDR18 MBOAT7 CCNB2 LPAR6 RETN CD36 KCNN4 SNAP23 TCEAL3 MOB4 FBXO22 SMARCE1 CCDC186 CLTC ORAI3 FKBP2 SYPL1 CEBPB SDCBP HCST TWIST2 YWHAH RFC4 RPSA THOC6 RCN2 CHPT1 N4BP2L2 HEXB SRM SHISA5 AIF1 SNX13 ENPP1 LDHA IGFBP4 EHD1 LAPTM5 EIF4B RPS3 AP2A2 TAPBP RPIA CAVIN3 OBSL1 CYCS SLC52A1 EIF3B RRAGA SLC2A8 TMED9 ATP6V1C2 S100A6 MRPL12 CD46 RIMKLB CYB5A EEF1B2 HMGB3 DKK1 LSM7 SERPINA1 ITGAV S100P ISOC1 THYN1 FBN2 VCF1 S100A10 PSMB10 MPZL1 NPM3 SSBP3 SMS HEBP2 TESC GJA5 RPLP0 EFEMP1 PTPRF PPP1R14A ENAH COL6A3 MRPL49 DLX5 NDUFAF8 TINCR MRPL42 CTTN ARRDC3 UPP1 MRPL46 SLC75A1 RPL10A PRPF19 TNIP2 SLC13A4 TUT4 SNX27 RUNX1T1 IPO7 LIMA1 DCTPP1 CLDN4 RUNX1 RAF1 CCS EIF2B1 TAF7 PSMA3 PRSS8 DKC1 NOAZFP CLN3 NUDT4 SPARC STAU1 PPP1R35 CD55 BMP2K NDUFB9 SET ADA2 HNRNPA2B1 FOXO4 NOP53 POLD2 TOP2B PTN MED16 PDLIM1 WASL ERGIC3 CENPM TTYH3 SUB1 UQCC2 DCAF12 CTSA MAP1B DEGS1 LRP1 SELENOH ABCA1 PTDSS1 CUX1 DRG1 AGL EIF4A1 HNRNPC NDN MCM2 FBLN1 FABP5 IL18 HLA-DRA CCN2 RNPS1 DNMT3A EIF5A EVL HDGF GALNT1 SERPINB9 MAZ SLC43A3 TIMM22 TPT1 RAB13 MGP NR4A1 RAD1 HNRNPA3 GMCL1 UBE2H SVEP1 COL3A1 GSDME PLA2G15 CRYL1 CPEB4 RPS6KB2 SBNO1 TNFSF13B PON2 MSI2 CLTA CYB5R1 CMC2 GRSF1 CETN3 AP1M2 PLTP NRP1 SIVA1 PEPD SMARCC1 CSNK2A1 AZIN1 WIPF2 COL5A1 CMAS NRBP1 HECTD1 TSPAN13 SNX8 RMDN3 ARID5A SNRPE PGAP2 RAB34 PGF TRUB2 MTUS1 YTHDC1 FIS1 ZNF331 INKA1 CENPK COTL1 STX7 ZFAT PCM1 TMEM106B RTL8A CGA ANXA2 TMEM176B EGFL6 PSMG3 PPP2CB CYBA ZNF518A SPINT2 ACAT2 PSAP BAMBI DYNLL2 CCDC167 FKBP11 CNPY2 UBXN4 FAM120AOS RHOT2 RACK1 AAK1 METTL9 DNAJC3 TUBA1B PNPLA2 ACOT7 CDIPT RHOBTB3 ITIH5 LAMA5 RRM2 RALA PSME3 SH2D4A RNF167 UNG KTN1 FXYD5 NSFL1C BTG2 BRWD1 MRPL19 SLC16A3 RRBP1 C1orf35 RPL18A MRFAP1 PUM1 MTHFD2 COL15A1 IGSF6 CPT2 OTOA CLSPN PEF1 CHCHD3 MPDU1 HLA-DRB1 NCSTN CADM1 CTSB INSIG1 MAP7D2 FRZB SEPTIN6 BCAT2 RPL3 SIGLEC1 COQ4 USP14 TNFRSF1A LYRM4 MAP3K2 VSIG4 POLE4 TREM2 FDPS HOMER1 ZFHX3 VWA1 ANAPC5 PRPF6 C12orf57 RBM6 EMC8 IFI16 TXNRD2 MSR1 RASL11B ENTPD6 CXCL2 BANF1 NOL7 ERAL1 SLCO2B1 TUBB4B TAGLN P4HB CD276 LMAN2 TXNL1 TFAM NDUFA1 AK2 GAA MCM7 PSME2 SECISBP2L CHCHD2 IDH2 LYVE1 S1PR2 GRAMD2A HLA-DQA2 CTSD DFFA DDX1 DDX3Y TOP2A LILRB4 MT2A MYL9 SRSF11 LHFPL2 COL14A1 TFPI GOPC VAV3 SINHCAF TIMP3 PSMB9 ERLEC1 LY6E SLC39A1 HSBP1L1 PRDX5 TIMP2 COBLL1 PMAIP1 CLDN7 CMIP PPP2R5C NAA20 NOP58 GGH LCP1 WIPI2 TCEAL9 SGCE ATMIN CD9 SPRED1 ANP32E USF2 MRPL44 TMT1A BAD RAB5C DLG5 GLO1 PSMD12 ARPC5L IFITM3 RNF126 BUB3 PPFIA1 PIR TUG1 RGS1 MFAP4 PARP1 RNF139 DAZAP1 RBM5 DNAJC21 TRIM47 MPC1 TIMM9 MPP1 AKR7A2 PECAM1 CALHM6 RNH1 RBM14 C1R WAC METRNL TRAP1 TYW3 TMEM98 NUPR1 AGFG1 ATP5MC1 CFDP1 ARID5B JUNB LYL1 HLA-DPB1 BAZ1B NXF1 VIM RNASEH2C PSME1 STIP1 LMO4 NUP37 DTYMK ZDHHC6 LY96 C5AR1 MACROH2A1 APP EIF3L RPA1 POLE3 PMM1 LTBP4 RAD21 PLAGL1 OCIAD2 MCRIP2 PSMB1 CYP11A1 NKTR ABI3 CSTA RAN SLC38A9 CORO1C YAP1 ETF1 CKAP2 ETV5 GAS6 GSTM3 C6orf62 MYLIP ASH1L NOP16 THUMPD1 STK24 PCSK7 PPP2R2A MAGED2 ATP5ME ITGAX CALM3 MED30 TPD52L2 LRRC39 BTG3 PYGL LAIR1 PARVG GTF2A2 E2F4 GOLGB1 PPIH TMEM263 ASF1B SEPTIN7 HNRNPD CHCHD7 SRGN GCHFR PGP CTNND1 PTGES COPS3 CYB5B MBD3 USP48 RAB11A LAPTM4A HPF1 SNX5 SEMA6A WDR26 SLC7A8 FCGR2A KRT23 ADAMTS5 COQ9 WTAP CALD1 POLR2I DNAJC9 GNPDA1 ARFIP2 DSTN TGFBR3 PKN1 SOD3 MZT2A PSMD1 TCP1 BNIP3 ADRM1 PSMB2 STARD7 UBALD1 CLMP CDK4 PNISR CCDC32 DNAJC19 GANAB EXTL2 HSPA8 ITGB1 PSPC1 HEXIM1 CCNG1 NRK CDT1 CISD2 TSR2 CCT5 SRSF4 DAB2 INTS6 HLA-B TRIOBP KHDRBS1 MGLL AHCY CRBN DNAJB1 ARGLU1 AHNAK CDK7 HSPE1 PTGES3 EPS15 KIF22 TRMT10C RIF1 BCAP31 HCLS1 LPL GNG2 MANBAL S100A1 CDC123 ESRRA CRYBB1 HNRNPDL NCF4 UBE2K TRIP11 RPS28 NIBAN2 MRPS26 PLIN2 COQ2 GNA12 PSMC3 S100A13 UBA3 SERPINH1 CCDC47 SRP9 PCOLCE GPS1 EIF4A3 PSMC4 ILF2 PRRC2C ABCF1 SMPDL3A DHRS7B MAPK3 CPSF6 LSP1 EEA1 BRD7 CISD1 GOLGA4 LDHB SLC26A2 CYRIA ARL6IP6 GNG7 GNL3 MKNK1 SLC35F5 EIF2B2 RPN2 STX4 UGP2 UBE2F EPHX1 SURF4 CHID1 TDP2 SSNA1 CD5L ATG3 ADIRF CCND1 ARL2 ACADVL SKA2 CNN3 SIGMAR1 CAST AKR1B1 MRPS34 DUSP9 SFPQ CD151 ADAM9 COL5A2 PRRC2B ME2 ATP6V1D RAD23B UQCC5 NREP CLEC2B CD59 CD14 IMPDH2 CDK1 TMEM259 HAPSTR1 TFAP2A BORCS7 MRPL27 SKP1 GPNMB DPM1 CBX3 ECI1 FBP1 FCGR1A OPN3 ASGR1 RNF141 SNRPN TCF4 TSG101 WLS PMPCB YIPF4 PSMD4 RBPJ EI24 FBLN2 HSP90AB1 KLHDC2 CCNDBP1 PLEKHJ1 DUSP3 COA1 ALOX5 HMG20B LITAF WBP2 FYB1 PKM JUND UNC50 TSPAN3 HACL2 CD180 RFK SLC25A1 BOD1 GALT NRROS TIMMDC1 TBL1X CAVIN1 AARS1 PSMB7 SYF2 CD52 ZNF451 SRSF5 CSTB TFRC SMIM30 NUSAP1 VASP CUTA TIMP1 VSIR KCTD12 CCDC50 ARL16 MPLKIP SLC18B1 CREB3L2 RPL23A PNRC2 MAGEF1 SMUG1 RPL14 ASPH ST14 COASY SERPINF1 CCND2 NUFIP2 RAB5IF NBL1 ITM2B HNMT EIF2AK1 MRPL48 CRELD2 PDCD4 PDAP1 CBFB TACC3 HPS1 UBE2J1 KLF2 CDK2 AKAP9 ESRP1 UPF3A AP2M1 CMPK1 MOCS2 DLK1 SMARCA2 CD248 BIRC7 USP10 FUS DNAJB9 MGMT CHCHD10 TRIM33 CREG1 TMED10 RBM42 GMNN SLC7A7 WSB1 EIF4A2 TCF7L2 LRP10 NFKBIA BRD2 ISLR ITGB4 MDH1 GADD45G EID1 PRPF38B GSN SLC40A1 RUVBL2 SNX3 PXN HELZ ARPC1A SAT2 NID1 MTAP NDUFS3 STOM RMI2 EEF2 PHKB LSM2 RAB32 ISCU MET KDELR2 RPP30 GCLM MGST3 HAT1 PRRC2A RRM1 DCAF6 ADAM12 TRIAP1 PMP22 CSTF3 TRA2B SUDS3 RTF1 WASF2 GID8 VCL HLA-DRB5 HLA-DMB XRCC6 TMSB10 GPR137 SREK1 SLC22A11 GCSH CACUL1 ODC1 PEG10 PDCD5 LILRB3 ATP2B1 GPC1 TPST2 CCT4 CCDC12 WFDC1 DDX21 LARGE2 KIFC1 HLA-C PGLS TMEM170A ERI3 GPBP1 DUSP6 RPS6KA4 TCF25 H4C3 TCAF1 UQCC3 FPR3 HIGD1A ANXA6 C1QA GLRX5 CPSF4 DNAJA1 C3AR1 CROT YTHDF2 NPL RAD50 SRSF3 MNDA LCMT1 ATP1B1 F3 MORC4 PTPN18 APLP2 RPS2 HSP90B1 PAICS SLC39A7 ABHD3 PCOLCE2 SORL1 RTN2 RAD51AP1 PKN2 SAC3D1 REEP4 HPGDS DYNC1H1 CD58 CPM RPL7A CCN1 MYDGF ZWINT TMX2 SERPINE2 HERPUD1 UBE2C TMED2 MGAT4A LY86 RNASEH2B PLAUR HINT1 LACTB DDA1 FXYD3 IL10RB CDV3 STRAP TRAPPC2L ATP6AP2 CNRIP1 RTN4 BSG SUCLG1 TYMP WWP1 STOML2 AMDHD2 MAFB BRD4 ATIC HDAC1 SAT1 NIPSNAP3A APOC1 FBXO8 NF1 NFATC3 RPP25 TGIF1 NFYB LILRB5 RIOK3 UMPS CFD WBP1L MZT2B RPL22L1 PRKDC KCNAB2 CAPG SLC38A1 PAPSS1 SMIM29 TOX4 INSL4 EIF3F LAMTOR5 PTPRC COL6A2 NHERF1 TAGLN2 GTF2I SRSF9 AP1B1 RNASEH2A SLC25A36 IFI27L1 DDT PTMA F13A1 PSMC6 NICOL1 MFAP5 STAT1 TMEM59 SERINC3 GPN3 SIAH1 GSPT1 TNFRSF12A NDUFB1 AMD1 TXNIP PPIA MTX2 RPS16 TRIP6 UROS S100A9 ANAPC11 CHLSN CARHSP1 BAG1 MRPL10 NMT1 RPL7 SNRPB LAMP2 NUDT21 DCXR MIDEAS CD24 CDC25B HLA-DQA1 GNL1 CD84 NFYC FKBP3 REEP3 SSR4 CHMP1B YBX1 FLT1 AASDHPPT TPM2 DERL1 SPG21 HAND2 SENP6 DUT DUSP1 GSTA3 PNN SLC16A1 RCC1L UBAC2 PRDX2 PLOD2 RABAC1 STXBP2 C1QBP MYH10 EGR1 NAA15 LRPPRC RCN1 NDUFV2 PSIP1 KDSR SETD3 PDLIM2 DAPK3 RFC2 BIRC5 RABEP1 TMED5 PHACTR2 PPP1R18 SDF2 POLR2H SRRM1 MAF FLOT2 PPHLN1 BIN1 TMBIM6 SPTSSA FXYD6 COMMD4 PTTG1IP COL1A2 SHMT2 TMUB1 MRPL9 TYMS ST3GAL4 GALE RDX YIPF3 NOB1 MILR1 ERVW-1 HADH SLBP RAB6A TFG LIN28B DEK GSTZ1 PAPOLA RAD23A GPR65 CARD16 STXBP6 RPS19 ZFP36L2 CAMK2G RPL7L1 CAPN1 MAD2L2 PHF5A ADM TM2D3 TKT MEST VGLL1 BLVRA VDAC3 FBL GM2A RAB3IL1 IL1RN GSTP1 TOR1AIP2 HLA-DMA SGK1 RAP2B MYL12B GINS2 MAGT1 TM2D2 PIP4P1 CLK3 RBFA ZFYVE19 YIPF5 KRAS NTAN1 TCEAL8 ERVH48-1 CNOT11 SOAT1 LYPD3 EPHB4 ZNF90 GNA13 SIAH2 SUSD3 MRPS31 RPS14 SLC66A3 TENM3 ENOPH1 PIM3 COX6C TMEM273 TYROBP DYNC1LI2 U2AF2 LRRC25 AEBP2 SLC17A5 ZMAT2 MSX2 TSPO TCF21 LSM8 HRAS CCL4 TMEM107 HMGA1 NCKAP1L ALKBH5 IREB2 CTSZ LYPLA1 RIN2 DPM2 RPL17 SERTAD3 SQOR TP53RK FCGR3A TXNL4A PHLDA3 S100A11 TSFM PPP6R1 SRSF7 WDR33 SNAI2 LGALS3BP TARDBP NOP56 ALDH16A1 DPH3 PRXL2A SPSB3 MMP14 ASAH1 HLA-E COL4A2 TUBA1C INO80C UFL1 S100A8 CCR7 FAM20A GSE1 GALM TP53I11 SLC39A3 TIMM17B NUDT1 TM9SF3 USP53 GPX8 SHMT1 SCARB2 RBM8A COL21A1 STARD10 CCT6A CST3 NUCKS1 CXCL14 NFE2L3 AK3 TPI1 PHB2 EPAS1 UBE2I STMN1 TMPO NELFCD NME1 TCIRG1 OAS1 SND1 CYB5D2 H1-0 TMEM97 PPCS KRR1 P4HA2 SNRNP25 FPR1 CSE1L TUBG1 IGFBP3 PKIB HLA-A MVP CLTB SYNGR1 VGLL4 GCA PLEKHF2 ERVMER34-1 LSM3 ZNG1A UBASH3B CSF1R FSAF1 HNRNPA1 A2M IL6ST NCOA4 IRF6 LRRFIP1 SRSF6 SERTAD2 CMTM8 ID1 OSGEP CSF2RA TMEM106C CDC20 PRDX4 LIMS1 SWAP70 PTGDS DGUOK TIPE2 CCNE1 SLC44A2 SPC25 PA2G4 SMARCA5 APBB1IP TLK1 RPL8 RSRP1 MYO1F TAF11 NOC2L PIK3CB MPHOSPH8 CBY1 TPX2 PDIA3 ACTR6 TFPT NUDT14 ANXA3 ANXA1 XAGE3 CWC27 IFT25 HSPB6 TMT1B CCT3 MBNL3 WIPI1 TUBB BLCAP PPP1R15A ZYX ZFP36 SCNM1 LIMK2 RBMX COIL PEA15 TMEM123 IRF8 MRPL51 NAP1L4 SLC25A4 KPNA2 EXOSC8 CCT7 ADISSP NSL1 CCDC28A MAD2L1 TMED4 NMRAL1 GLUL NTPCR AP2A1 HSD17B14 LUM RAB42 MORF4L2 CDCA4 LIPA TMEM45A GSTA4 SCO2 ERGIC2 NUDCD2 PALLD EGFL7 KANK1 RPS10 HNRNPAB QPRT ATP5F1E DNPEP FSCN1 DSP MXRA8 NCOA3 CENPN HNRNPH1 ANKH MS4A4A NPM1 ATPAF1 GORASP2 VAMP7 ALDH2 NR2F2 SRD5A3 TOP1 ADAMTSL4 BCLAF1 NDFIP2 RGL1 SMC2 HAUS1 UBE2D1 GNB4 FEN1 TFAP2C TMEM160 BAG2 FRMD4A LTBP1 MGST2 C1orf162 AIG1 STX10 LRRC41 NONO SUZ12 ACTN4 ASNSD1 MS4A7 PRPS1 PTOV1 CUL5 ATP6V1B2 ARFGAP2 KPNB1 APOD MRPL17 ZFP36L1 VPS51 RHOBTB1 SLC44A1 BABAM1 TAX1BP3 TPRA1 LMNA SLC9A9 CFAP298 RPS18 DAG1 TUSC3 GLG1 MCOLN1 MED19 CLDND1 ITFG1 MCMBP BBX SNX10 OPTN TMEM101 IGF2 GRHL1 FAM3C CCM2 KLF4 PYURF LSM4 SH3BGRL3 FBXO21 CKS2 RNF130 PHLDA1 PEG3 ACBD6 RASSF4 ASS1 EMG1 PRMT1 MKI67 COL1A1 ACTL6A MMAB CTNNAL1 SETD5 EPS8 LPCAT3 KRT19 PRADC1 MDM4 ASPSCR1 PGAM1 POP5 LGALS1 GATA3 HNRNPH3 ANP32A FADD GYPC RBM23 LAMC1 EIF3A PRC1 ABHD11 MCM3 MRPS6 DDAH2 OTUB1 GAPVD1 SDS CHPF EIF2S1 CLEC7A PLAC9 RTL8C SPINT1 STT3B EXOSC3 HGF NUCB2 TGFBI PPARG ITSN1 MTF2 ERH MDFI MYADM HLA-DPA1 MRPL47 EEF1E1 ADH5 RPA2 SRSF2 SMARCA4 STAB1 SQLE ECH1 MRPL45 AURKB RERE RNASE1 ACSF2 CRYAB COMT C1orf21 FH RASSF1 PDPN FOSB LAGE3 ALG2 DEF8 NUF2 VAMP2 VCAN PILRA IDS EAPP GTF3A SLC35H1 DCK TFDP2 ARL6IP5 C1GALT1 FKBP10 RAD51C TSPAN4 IFITM2 EIF4H RBP1 TNPO1 TMEM243 TEX30 XBP1 DHRS4L2 NXT1 LPXN UBAC1 GLIPR2 PRKAR1A CCR1 YPEL5 SLC6A4 CTNNB1 FOLR1 KNOP1 JPT1 F11R ADAMTS1 CSF3R SPTBN1 AURKAIP1 CIRBP VRK1 GLMP FARP1 SMC3 UBE2S PNKD FOLR2 RAB25 ARL4A TAF1D CD74 BASP1 DIPK2A TIMM50 CAND1 ECRG4 IGF1 NUTF2 TRIM28 TMEM11 PFDN5 PWP1 SELENOM FCGRT AP1S1 ARF4 IGF2BP3 LAMA2 BHLHE41 LSM14A DHX15 ACTR3 GLTP COL4A1 H1-10 XPO1 CELF1 ECI2 SERPING1 IGF2BP2 CYP2J2 SLC31A2 DNAJC2 PHF19 HSPA5 RPA3 MRPL22 SMARCB1 PDXK TNFAIP8 NECTIN2 HOMER3 CREM HNRNPM POLR2J3 SMCO4 MAN1A1 AKT1S1 TMEM115 IDH1 DDB1 CD48 EMP2 ITGA6 RBPMS BACE2 SOX4 RRP7A PPP4R2 TNKS2 OSTF1 ACP5 RILPL2 ASAP1 ITGB3BP B2M PLEKHA1 CREB3L1 LMBRD1 PLAAT3 CYREN CENPF NKIRAS2 ISYNA1 SYNCRIP ERRFI1 CCT8 NPEPPS LRATD1 SLC39A10 CRISPLD2 FAM89A RARS1 MARCHF6 NDUFC1 HMGN1 HSPA1B SLC27A2 RASA1 PMVK ATP5F1A GNAI1 PCLAF RPS27A MPV17 DDOST LEPROT TPP1 NOL11 RBM17 GTSE1 NAE1 CPNE1 AGR2 GNAS CTSC TPM1 B4GALT7 RANBP1 CIAPIN1 SPAG9 RPL4 AGO2 GJA1 DPP4 KIF20B ABT1 BLVRB EIF5B HAPLN1 GABPB1 ASCC3 MCM6 MINDY2 SF3B2 INF2 CD44 MLLT1 ELF3 SS18 KYAT3 MEF2C HSPA1A NSUN5 CYSTM1 CCDC80 DHRS7 HTATSF1 SF3A3 HIBADH BEX4 SCO1 FAM110A COL6A1 DCP2 EML4 CDO1 THEMIS2 ADK U2SURP FGL2 HPRT1 FLNA CPPED1 ARID3A SNRPG H1-2 BZW2 FAM13A FAM120A NUDC PKP2 PLBD1 ENOSF1 APOE SNX6 ATP6V0D1 MRPL41 DHX36 LMAN1 MAGOH LGALS3 SMC1A TMEM14C RBM7 BTG1 EMP3 EIF1AY TPM4 WEE1 CTSH CXCL16 TTC19 KCNJ5 ISM2 NFAT5 PPIC EFNA1 FHL2 EPN3 MKKS ERBB3 ZSWIM7 IDI1 FTH1 KPNA6 GASK1B PDGFRA THRAP3 MAPK1IP1L GPC3 TMEM37 HSPA9 NUDT5 NUCLEOLIN YIPF6 PSMG1 CSRP2 TOMM20 CEBPD SDC2 RPL5 MRPL4 NUBP2 SKP2 SAMHD1 CLIC3 SPP1 OAT ATF3 CENPW TLE1 PAGE4 TK1 YIPF2 QTRT1 PSMB6 GPR34 SECISBP2 CRK LTA4H ETS2 PHACTR1 FN1 PPIF SELENOP BATF TINAGL1 MAP3K13 TFDP1 FMR1 NUP214 TPRKB FABP3 BCL2A1 FDFT1 NASP KRT8 CKLF RND3 HNRNPR ID3 HDAC2 MPC2 AEBP1 PLD3 EIF4E SLC19A1 CBX5 SMYD2 DEF6 H2AX DUSP14 LGMN GPATCH8 ATP13A3 LGALS9 CNIH4 HNRNPA0 SRSF10 CYP27A1 LYZ ARHGAP4 CFAP20 GMFG DNPH1 FDX1 DES MMP2 TSC22D1 NAIP ARID4B YBX3 SF3A1 RPL18 EPSTI1 UBA5 PPA1 RENBP ELAVL1 FUT8 UTRN HPCAL1 NENF PDE4DIP NRP2 EHD4 ITGB5 NUP62 FERMT2 MCM5 CXCR4 DHFR IFI6 FNBP4 SDCCAG8 LMO2 ACTA2 PDCD7 C1QB ABCG2 CIB1 B4GALT1 RGS10 FBLN5 USP47 ECHDC2 VPS29 LAMB1 ARHGAP9 MAN1A2 ARRDC1 USP1 HSPD1 COX20 KHSRP PMPCA LRPAP1 ECHS1 GTPBP4 ATOX1 HSPB8 ATXN7L3B POP7 WNT2 MED15 PHYH MME CDKN1C HMGXB4 TGM2 IL4I1 GPX1 FBN1 PABPC4 PSMC1 YEATS4 CTSV PRELID1 IARS2 CDK12 EIF4G2 GLT8D1 PLPP3 GSTO1 YIPF1 C2 MRPS10 SUPT16H HOOK2 CCL3 SAMSN1 SCIN CCDC107 ORMDL1 ANKRD39 ATP6V1B1 CEP57 TIMCC PDLIM7 CNN2 NSD1 SEPTIN11 NAMPT KMT2C TPGS2 MRPL14 ADI1 CTHRC1 CAMK1 VAMP5 CDH1 CACYBP S100A4 C1QC TDG BEX3 HNRNPUL2 ID2 MESD LMNB2 TAP1 JUN FKBP4 FXYD1 RNF13 ENO1 SRSF1 PCNA NET1 PGM1 CD33 SNRPD3 HSPH1 SERINC2 NEU1 KLF10 SLC20A1 TIMM10 TECR SSR2 NR2F6 PURA TMED3 PAFAH1B3 RB1 SDR39U1 PXMP2 OSBPL9 KRT7 MCUR1 SPATS2L DNASE2 C1orf174 FEZ2 CD163 PAWR NCBP3 CKS1B NMD3 YPEL3 AK1 SNRPF MRPL57 SAE1 FNTA EBNA1BP2 PDHB SF1 USP22 ADGRG1 BLOC1S2 CNOT7 SLIRP TSTD1 NECAP2 CDS2 POR RALY MRPL18 UBE2T HINT2 UXS1 PPM1G RAC2 PSMD11 RBMS1 SRPK1 ABCC5 SLC1A5 TDRP TRAPPC6A SOCS3 PGRMC2 PTP4A1 KATNBL1 PRKCZ SLC29A1 HNRNPF GABARAPL1 POLR2C MTSS1 UQCRB HMGB2 PSMD14 SNRPD1 SCCPDH SNX2 ELP5 RPS7 SRPX DSC2 TOMM5 MRPL37 VCAM1 CRIM1 CHCHD6 NSD3 MIF RPL39L ACAA2 PTBP1 TSPAN9 PTMS NMRK1 KRT10 CHCHD1 TMA16 TMEM203 SYNGR2 GINM1 LMNB1 FAM174A BCAM SCN9A OLR1 ANXA4 MFAP2 SMARCD2 EBP TMEM40 MTARC1 PLP2 EFEMP2 SH3YL1 BOLA3 ANXA7 GNG12 NDUFA10 LGR4 SPPL2A IFI30 H2AZ2 PSMB8 MFAP1 UCP2 KLF5 CKAP4 FRMD4B HMGN2 TMEM87A FAM3B DPY30 POLR3K PGAP6 ARRB2 SNRPA1 SMAGP APEX1 GATM SLA EPB41L3 RHOC ITM2C ITGB2 PDHA1 SF3B4 SDF2L1 SERP1 SSRP1 ERG28 PPP1CC CCDC88A BET1 SERBP1 PISD HSP90AA1 CLPP HDIP1 BAZ2A CCDC34 PAXX EIF4EBP1 PBX1 TMED1 CDC42EP1 DMAP1 DOK2 P2RY6 FAM114A1 LRRC47 PYCR2 ALCAM LSR ARHGAP5 RAB5B EFHD1 MZT1 WDR6 UBE2Q2 RHOB LRR1 DSG2 HHEX H2AZ1 KRT18 OLFML3 TOMM40 TMF1 FAM111A SLC5A6 TPD52 DDX39A RPS5 SRP68 CORO1A HLA-DQB1 PTPRN2 MLF2 TOMM34 EIF3G SH3GLB2 MRPS15 SF3A2 CCDC85B HMGN3 MYCBP PSMD7 RAB9A TNS3 XAGE2 RSRC2 MIMS2 VAT1 CENPU TPR SDSL SNRPA HACD3 TAF15 CYRIB CRABP2 SEC31A PSMB5 BLMH FN3KRP SPPL3 SP3 MRPL11 FADS1 ILF3 COMMD7 RPL34 PDHX GATA2 MRPS16 NHP2 SLC2A1 RBFOX2 HMMR PHLDA2 TMEM109 RPS4Y1 COLEC12 ACTN1 CD83 SLC12A9 TMEM256 GPR183 PSMD2 SLC43A2 GRN PERP PGRMC1 MPEG1 GPR108 BCL2L12 SARAF DSE FOS EZR CAPZB MFSD12 NGDN CCNA2 DMAC1 HAMP CCND3 ZNF385A RPS8 CDH11 PRKCSH STING1 NAA38 PLXDC2 GAPDH CTSS PIM1 RBM39 GGCT GGCX ADD3 SCOC RPL6 CITED2 PDXDC1 CCT2 SNRNP40 IP6K2 OARD1 PEBP1 SOD2 ZFYVE21 EMILIN1 RBBP6 REEP5 MRC1 RALBP1 HLA-F AVPI1 CDKN2C DHX9 UBE2E3 RAB1A REL NIFK FSTL1 CNTRL AKTIP HIC2 CCNB1 PSMD6 RARRES2 TAF6 ATF7IP2 HSD17B1 IFRD1 ENPP2 THOC7 CDKN3 EIF2S2 MDK DCN TRAF4 DNAJB6 FEZ1 PIN1 MGST1 NAP1L1 SPTAN1 PTTG1 SLC35B4 CLIC4 CYTH4 PNP ETFA PSMC5 ANP32B YY1

Column: ADVS-11-2407221-s003.xlsx-EC_subclusters-Unnamed_6
Genes (328): HOXD9 THY1 SOX4 EPAS1 UPP1 EMCN EMP2 CALD1 SPRY1 LTBP1 JAM2 ALDH1A1 TAX1BP1 VIM ARRDC3 ESAM FLI1 COL4A1 IFI27 SPARC PTGDS SUB1 SERPINH1 ITM2B COL4A2 ATP5PF VWF RPS28 ITM2C SEPTIN7 TUSC3 BHLHE40 ANTXR2 ATP5MC2 HLA-E IGFBP7 TMEM70 SLC2A1 PLVAP C1orf21 PDLIM1 LMO2 HNRNPC CD24 EGFL7 SCARB1 CDA STING1 RPL12 ZNF385D HSPB1 CDH5 LDHA APP EMP1 ST6GALNAC1 MEOX2 PDHB FTL WARS1 A2M PSMB8 CCND1 SELENOW ANXA1 RAMP3 ANXA3 TAGLN2 FOS CD320 HIF1A ICAM2 DUSP23 MAP3K13 KDR PLAC8 CD59 NNAT HLA-DRB1 CD93 TIMP1 NT5C TOMM7 FADS1 PLAUR ENC1 CD44 PSMB9 ANXA4 NCOA7 IGF2BP1 MPZL2 KIF5B BCAM RALGAPA2 PLAGL1 ACAT2 HLA-DPB1 WASF2 HSD17B2 ICAM1 CCDC69 SPARCL1 TLE4 RCN1 PRCP SLC44A1 RHOA SH3BP5 HACE1 FXYD5 MRI1 COL15A1 CTNNAL1 TCN2 FCGR2B SCD CAVIN3 PPP4C ITGA6 GADD45B CAV2 LGALS9 ADAMTS9 NAA30 TJP1 HLA-DRA IGF2 NDRG1 TSC22D1 TCEAL9 ENPP2 LY96 PPP2R2A MT1E LEPR CPVL ERG28 ITIH5 HLA-DMA CYTL1 VWA1 FCN3 RRBP1 MEIS2 SMIM3 LIMS1 BST2 TRIM16 SNCG MARCKS TGFBR2 CRIP2 WSB1 GPX4 CLEC1A NTS CALM2 LIMD2 CFI RBP5 PLTP MGP CLIC1 FTH1 FERMT2 CTNNBIP1 HNRNPA2B1 TFPI2 FAM171A1 NFKBIA PPP1R15A SELENOM COX7A1 VKORC1 RPS4Y1 NNMT DPP7 ABCA1 EIF1 CALM1 LMNA SOX7 SQLE JAM3 DIO3 PINX1 RSPO3 PFN1 CD55 YJU2B ABCB1 PGAM1 HMGN1 HMGCS1 HLA-DPA1 HLA-C CCDC3 TCIM CTSZ PECAM1 ARPC1B KL ADGRL4 COL3A1 HOMER3 IFITM2 DIPK1B SYNPO EZR FDPS GNG11 PCSK5 GAP43 CD9 HLA-B MDK CARD16 CTTN INSR FAM124B IGFBP5 STOM PCDH17 NAMPT BLCAP CLU HLA-A STXBP6 AQP1 SMS BPNT2 LGALS3 B2M EFEMP1 TXN CRHBP IER3 MT1X TGFBR3 GUK1 STMN1 JUNB JAG1 CALCRL RPS9 EGR1 CAV1 SMIM30 ARID3A CCL14 MYLIP ADRB1 TSHZ2 TPM2 CPXM2 ATP5MJ PHGDH ASPH LPAR6 P2RY1 CST3 MYL6 FADS2 KANK3 LIN28B ADAMTS1 SESN3 MAGED2 ENTPD1 TFPI GIPC1 BCL10 HMGA1 LRP6 RALA ACKR1 NID1 FN1 RCBTB2 ENG GLO1 ATP5MF MT2A POLE4 TIMP2 UGCG NPC2 CDKN1A CD74 OSBPL1A MSMO1 IGF1 TBC1D4 TSPAN7 APLNR BACE2 HLA-F FOSL2 DHRS7 TMEM88 NT5E PRNP HTRA1 HHEX TSPAN18 ADIRF CD52 BEX3 TPD52L1 APCDD1 P4HB EPHX1 MALL ZFP36 SAT1 HLA-DQB1 SMAD1 DEGS1 POLR2G ACTB IL32 CD99 ETS2 CYB5A IGF2BP2 SLC16A1 HSBP1
